Source: Rummagene, which extracts columns of genes from supplementary tables. Genes are given as human symbols even where the study used another organism, and not in the table's order.

Genes (8): DGAT2, LIPE, BCL2, LPL, GPAT2, DGAT1, FAS, GAPDH
Column: 41598_2020_60462_MOESM1_ESM.docx-1-SREBP-1
Caption: As presented in Fig. **1A**  Dataset 1

Paper: PMC7042290
